Source: Rummagene, which extracts columns of genes from supplementary tables. Genes are given as human symbols even where the study used another organism, and not in the table's order.

Genes (169): ABCC3 ACADVL ACAT1 ACOT11 ACSL4 ACTN1 ADH5 ADRM1 AKR1B1 ALDH1A1 ALDH9A1 ANKIB1 AP1G1 AP1M2 APOC1 APOL2 ARAF ARHGEF40 ARMCX3 ATM ATP1A1 ATP5F1A ATP5F1B ATP5F1C ATP5PB ATP6V0A2 BAG2 BAG6 BLVRB BRAP BTF3 CACYBP CAMK1D CAMK2D CASP10 CAV1 CAVIN3 CDH17 CKB CLDN3 CLIC2 CLPTM1 CMAS CNN1 CNNM4 COX6B1 CPT1A CRYAB CYBB DCPS DHRS9 DNAJA1 DNAJB12 DNPEP DOCK11 DOCK2 DOCK8 DOP1B DTX3L ECH1 EFHD2 EHD2 ELMO3 EPHX1 ERBB2 ERCC5 ERN2 ESRP1 F11R F13A1 FAF1 FARP2 FH FOCAD GARS1 GDPD3 GLTP GMDS GMPPA GNA11 GNAO1 GNE GSDMB HECTD3 HK2 HSD11B2 ICAM1 IGF1R ITM2C ITPR1 LGALS4 LLGL2 LPCAT1 LRBA MAOA MCM6 MOV10 MROH1 MUC13 MX1 MYO1C MYO1D MYO1F MYO7B MYOF NAA50 NACA NADSYN1 NANS NCAM1 NDUFA8 OPLAH PAPSS2 PAWR PCM1 PDXDC1 PI4K2A PLCB4 PLCD1 POLR1A PTPN6 RAB13 RAB25 RANBP1 RBM47 REEP5 RETSAT RNF114 RPS11 RPS6KA1 S100A11 S100A4 S100P SAP18 SCAMP4 SDCBP SDHA SDHB SDSL SERPINH1 SHPK SLC12A2 SLC16A3 SLC26A2 SLC27A2 SLC7A5 SMCHD1 SNF8 SPINT2 ST14 SULT1A1 TBC1D17 TEP1 TFF3 TFRC TM9SF2 TMLHE TMPO TOM1 TPM1 TPM4 TRPM4 TSC22D1 TST UGDH UQCRC2 VAMP7 VPS36 ZER1
Column: 12967_2022_3645_MOESM2_ESM.xlsx-Supplementary_Table_S8-Gene_name
Caption: in Additional file 1: Figure S1, most of the peptide lengths were distributed in 7–**2**  Additional file 2. Table S1. Ubiquitination annotation. Table S2. Protein annotation. Table S3. 42 proteins having ten or more than ten ubiquitination modifications. Table S4. 20 ubiquitin-binding motifs. Table S5. 2242 proteins with an upregulated ubiquitination and 1204 proteins with a down-regulated ubiquitination. Table S6. 1172 up-regulated proteins and 1700 down-regulated proteins. Table S7. 646 Secretory proteins. Table S8. 53 proteins having an upregulated expression simultaneously with a down-regulated ubiquitination and 116 proteins having down-regulated expression simultaneously with an up-regulated ubiquitination. Table S9. 7 proteins having an up-regulated expression simultaneously with a down-regulated ubiquitination. Table S10. 52 proteins having a down-regulated expression simultaneously with an up-regulated ubiquitination. Table S11. 101 proteins which were probably associated with the overall survival rates of CRC patients

Genes (7): ACTN1 CYBB MUC13 RPS11 TFRC TMPO TPM4
Column: 12967_2022_3645_MOESM2_ESM.xlsx-Supplementary_Table_S9-Gene_name

Genes (52): ABCC3 ACOT11 AKR1B1 ATM BLVRB CAMK2D CASP10 CKB CLIC2 CRYAB DNPEP DOCK2 DOCK8 EHD2 ELMO3 EPHX1 ERBB2 F13A1 FAF1 FARP2 FOCAD GDPD3 GLTP GNAO1 GNE GSDMB HK2 HSD11B2 ITPR1 LLGL2 MAOA MYO1F MYO7B NCAM1 OPLAH PAPSS2 PCM1 PLCB4 PLCD1 RAB13 RAB25 RBM47 RETSAT RPS6KA1 SLC26A2 SLC27A2 SMCHD1 ST14 SULT1A1 TBC1D17 TRPM4 VPS36
Column: 12967_2022_3645_MOESM2_ESM.xlsx-Supplementary_Table_S10-Gene_name

Genes (101): ANP32E ANXA4 APEX1 ATP2B4 ATP5F1A ATP9A BCL2L13 BRI3BP CA2 CBR4 CGN CISD2 CNN2 CNOT12 COMMD4 CRTAP CSTF1 DAG1 DOCK2 DTX3L DYNLL2 EPB42 ERC1 FBP1 FIBP FOCAD FUCA2 GALK2 GATD3 GBP1 GGA1 GGH GLB1 GOLGA2 GPD2 GSTM2 HEXB HIBADH HLA-DRB1 HTATIP2 IPO11 IPO8 LAMP1 LRCH4 LTF MAN2C1 MAP2K6 MBNL1 METAP2 MKI67 MNDA MPC2 MRPL13 MYG1 MYO1G NADK2 NCF1 NCF2 NCK2 NDUFV2 NIBAN1 NIF3L1 NMT1 NOB1 NT5DC2 P4HB PAPOLA PGM2 PHF6 PHIP POF1B PRDX3 PSMB3 RAB32 RELA RPIA RRAGA S100A9 SETD7 SH3PXD2B SHC1 SLK SPR SSU72 STK38L STRIP1 SYNE1 TIMM8A TMEM14C TXLNA UBE2M UBE4A UFC1 UGT8 USO1 USP14 UTRN VPS16 VPS41 VSNL1 WDR18
Column: 12967_2022_3645_MOESM2_ESM.xlsx-Supplementary_Table_S11-Gene_name

Paper: PMC9528151
